Paper: PMC4832286
Source: Rummagene, which extracts columns of genes from supplementary tables. Genes are given as human symbols even where the study used another organism, and not in the table's order.

Column: GCC-54-668-s001.docx-0-Target_genes
Caption: Supporting Information  Click here for additional data file
Genes (10): IGH IGK MYC SP140 TP53 REL MYCN ATM BCL11A BCL2L11
